Paper: PMC7692499 (part 1 of 14)
Gene lists read by software from the paper's tables and supplementary files (Rummagene). Names were converted to human gene symbols, whatever the organism studied; row order is not kept.

Column: 41598_2020_77777_MOESM1_ESM.xlsx-Supplementary_Table_1-Supplementary_Table_1_168_genes_used_for_supervised_classifier
Caption: The 20**1**  Supplementary tables
Genes (168): RRM2, RER1, DLG4, DOP1A, SMC4, MTF2, PEF1, CDCA2, FSTL1, YWHAB, STAM, B4GALT2, KCNIP2, CHI3L1, SCP2, NCSTN, TYMS, KIF3C, HMMR, SERTAD3, PCLAF, POSTN, ID4, SPRY4, HDAC1, STEAP3, DNAJC12, KCNN1, CDKAL1, GABBR1, ATP6V1E1, ATRX, TPX2, GUCY1A1, RBP1, SGMS1, ARHGDIG, RIT1, DLG5, FOXM1, AKR1A1, GTSE1, PPP1R8, DOCK9, CCNE1, NFYC, FGF13, LCAT, CENPA, BIRC5, MOV10, AAAS, PABPC4, HEY1, SERBP1, POLQ, WASF2, TYRO3, DBT, CYBB, MAPK9, EXO1, EZH1, L1CAM, TOP2A, NEGR1, HKDC1, SDC1, E2F7, KIF18A, DAP, TUBGCP2, ABCD3, CDC25C, ABI1, NLGN2, TUBB, CLP1, CDC6, TLX1, IDI1, NOTCH2, H2AX, TLE3, PCNA, TSPO, RICTOR, PSENEN, SRXN1, NDUFB8, PLK1, POLR1D, BMP2, PTTG1, SHC3, GPR132, NEK2, ASPM, F2RL1, SLC25A28, XRCC2, HR, DTNB, AURKA, TGFB1, HOPX, BUB3, EVI5, CYCS, BCL10, RABEP1, TRIB1, CCNB2, HK2, PES1, GCNT2, CDC20, ATP6V1H, RAD54L, OAT, GABRA3, HYCC2, NCOA7, CXCR4, MADD, SMOC1, SNAP91, MDH1, ELOA, DTL, MDK, SF3A3, EPB41, KIF1B, KIF5C, ITPK1, CHEK1, PTPN6, VASP, NUMA1, CDK4, TMEM97, DST, UBE2I, CAPZB, PSMB2, HDAC5, GNAI3, COL3A1, ATP6V0A1, TP53, AKT2, GOT1, ETHE1, ABCB9, CCR1, PLAT, RBL1, IGFBP2, RIPK2, UROS, TAF12, WDR37, BCL2L2, AURKB, HS3ST1, MAPK8IP2, MRTO4

Column: 41598_2020_77777_MOESM1_ESM.xlsx-Supplementary_Table_3-Supplementary_Table_3_Genes_in_1000_supervised_lSVC_models
Caption: The 20**1**  Supplementary tables
Genes (28): NUMA1, CYCS, ATP6V0A1, PPP1R8, GABBR1, TP53, EPB41, FGF13, SHC3, SERTAD3, ABCD3, ITPK1, DLG5, DOCK9, SMC4, HK2, ATRX, SRXN1, BCL2L2, COL3A1, B4GALT2, SPRY4, MRTO4, AAAS, DBT, GCNT2, SCP2, UROS

Column: 41598_2020_77777_MOESM1_ESM.xlsx-Supplementary_Table_3-Unnamed_1
Caption: The 20**1**  Supplementary tables
Genes (28): LCAT, BCL2L2, SGMS1, EZH1, PES1, TYMS, NCOA7, MAPK8IP2, FSTL1, GNAI3, RAD54L, ID4, NDUFB8, HDAC1, DOP1A, ARHGDIG, PSMB2, CHI3L1, SMOC1, POLQ, DST, AKR1A1, CDCA2, PCLAF, NLGN2, KCNIP2, PLAT, DTL

Column: 41598_2020_77777_MOESM1_ESM.xlsx-Supplementary_Table_3-Unnamed_2
Caption: The 20**1**  Supplementary tables
Genes (53): RAD54L, ID4, TLE3, RBL1, PSMB2, BUB3, MDK, HKDC1, NFYC, NLGN2, CENPA, ATP6V1H, CLP1, PCLAF, DST, CHI3L1, ATRX, ATP6V0A1, MRTO4, AAAS, PPP1R8, PTTG1, POLQ, HR, CCNB2, GABBR1, F2RL1, KCNIP2, PES1, STEAP3, POLR1D, ARHGDIG, NOTCH2, TYRO3, EZH1, BMP2, ELOA, SRXN1, BCL10, HK2, TGFB1, NEGR1, CYBB, RER1, ABCD3, SGMS1, ATP6V1E1, IGFBP2, HEY1, PLAT, ITPK1, CCR1, NCOA7

Column: 41598_2020_77777_MOESM1_ESM.xlsx-Supplementary_Table_3-Unnamed_3
Caption: The 20**1**  Supplementary tables
Genes (28): CYCS, SLC25A28, ITPK1, UBE2I, FGF13, ATP6V1E1, SERTAD3, MTF2, NUMA1, HDAC1, GCNT2, TP53, BUB3, ELOA, PSMB2, B4GALT2, DLG4, ATP6V1H, DOP1A, NCOA7, NLGN2, GABBR1, DOCK9, BCL2L2, MOV10, RICTOR, SHC3, L1CAM

Column: 41598_2020_77777_MOESM1_ESM.xlsx-Supplementary_Table_3-Unnamed_4
Caption: The 20**1**  Supplementary tables
Genes (28): SF3A3, NEGR1, DOCK9, ATP6V1E1, LCAT, B4GALT2, SGMS1, E2F7, ELOA, GABBR1, RRM2, ITPK1, GOT1, DBT, TP53, UBE2I, TMEM97, BMP2, VASP, ID4, CHEK1, DLG5, HDAC5, ABCD3, PCNA, MOV10, FGF13, KCNIP2

Column: 41598_2020_77777_MOESM1_ESM.xlsx-Supplementary_Table_3-Unnamed_5
Caption: The 20**1**  Supplementary tables
Genes (38): SLC25A28, CDCA2, NUMA1, PES1, EVI5, DBT, HK2, NCOA7, GOT1, SERTAD3, DOCK9, MRTO4, ABCB9, ATRX, CHEK1, FSTL1, E2F7, TMEM97, SRXN1, RBP1, WDR37, ABCD3, IGFBP2, KIF3C, IDI1, SF3A3, PLK1, AAAS, NDUFB8, DLG5, PCLAF, BUB3, ARHGDIG, MOV10, UROS, L1CAM, ABI1, POLR1D

Column: 41598_2020_77777_MOESM1_ESM.xlsx-Supplementary_Table_3-Unnamed_6
Caption: The 20**1**  Supplementary tables
Genes (48): PPP1R8, SERTAD3, CAPZB, POLQ, TYMS, TUBB, TP53, RIT1, IDI1, HK2, CYBB, DTL, GNAI3, SCP2, CYCS, B4GALT2, FSTL1, DLG4, IGFBP2, HYCC2, RABEP1, L1CAM, ELOA, ID4, ARHGDIG, GABBR1, MOV10, TYRO3, DTNB, ATP6V1E1, NUMA1, HEY1, SMOC1, AAAS, DBT, GCNT2, RIPK2, WASF2, ABI1, EVI5, DLG5, FGF13, STEAP3, CLP1, TMEM97, RICTOR, SHC3, STAM

Column: 41598_2020_77777_MOESM1_ESM.xlsx-Supplementary_Table_3-Unnamed_7
Caption: The 20**1**  Supplementary tables
Genes (43): ATP6V1H, CDKAL1, EPB41, IDI1, CYCS, HR, VASP, MRTO4, NUMA1, RICTOR, PCLAF, DLG4, ITPK1, PES1, SERTAD3, PTPN6, CYBB, TMEM97, ID4, BCL10, GOT1, SNAP91, STAM, DLG5, ABCD3, HK2, CHI3L1, CENPA, ATP6V1E1, F2RL1, DBT, SGMS1, CHEK1, FGF13, CAPZB, PLAT, HKDC1, NLGN2, UBE2I, AKT2, ETHE1, SLC25A28, KIF5C

Column: 41598_2020_77777_MOESM1_ESM.xlsx-Supplementary_Table_3-Unnamed_8
Caption: The 20**1**  Supplementary tables
Genes (38): ABI1, FSTL1, DTL, IDI1, SGMS1, ATRX, GOT1, POLR1D, B4GALT2, TP53, HKDC1, BCL2L2, NOTCH2, RIPK2, TMEM97, PCLAF, PPP1R8, LCAT, GABBR1, DOCK9, IGFBP2, POLQ, TYMS, ID4, WDR37, CCNB2, BMP2, SHC3, HYCC2, CYBB, H2AX, MAPK8IP2, XRCC2, GNAI3, KCNIP2, ATP6V0A1, TLE3, ABCD3

Column: 41598_2020_77777_MOESM1_ESM.xlsx-Supplementary_Table_3-Unnamed_9
Caption: The 20**1**  Supplementary tables
Genes (53): DOCK9, ITPK1, FSTL1, NOTCH2, MAPK8IP2, TGFB1, TYRO3, HDAC5, SHC3, GABBR1, NEGR1, RIPK2, DLG4, FOXM1, MAPK9, SERBP1, PEF1, E2F7, VASP, SPRY4, NCOA7, WDR37, MTF2, CYBB, ARHGDIG, KCNIP2, TYMS, PES1, BCL2L2, SRXN1, IDI1, EVI5, SMC4, H2AX, DTL, ELOA, UROS, NCSTN, SERTAD3, RAD54L, HK2, L1CAM, F2RL1, LCAT, TMEM97, TLE3, NLGN2, ID4, SCP2, AAAS, STEAP3, ETHE1, XRCC2

Column: 41598_2020_77777_MOESM1_ESM.xlsx-Supplementary_Table_3-Unnamed_10
Caption: The 20**1**  Supplementary tables
Genes (28): SGMS1, TMEM97, PPP1R8, RER1, BCL2L2, ATP6V1E1, UROS, GOT1, VASP, TLE3, B4GALT2, SERTAD3, CAPZB, HYCC2, RAD54L, ARHGDIG, DST, IGFBP2, POLR1D, CDCA2, ITPK1, TYMS, DLG4, AURKA, GNAI3, ABCD3, KCNIP2, ELOA

Column: 41598_2020_77777_MOESM1_ESM.xlsx-Supplementary_Table_3-Unnamed_11
Caption: The 20**1**  Supplementary tables
Genes (33): CDCA2, SPRY4, TGFB1, GABBR1, PTPN6, PLAT, KCNIP2, UBE2I, NUMA1, GOT1, RAD54L, CAPZB, MAPK8IP2, CDKAL1, DOCK9, DBT, ABCD3, MTF2, LCAT, SLC25A28, ATP6V1E1, TP53, F2RL1, FGF13, CYCS, PES1, FSTL1, GNAI3, RABEP1, CHI3L1, ELOA, VASP, MRTO4

Column: 41598_2020_77777_MOESM1_ESM.xlsx-Supplementary_Table_3-Unnamed_12
Caption: The 20**1**  Supplementary tables
Genes (53): HS3ST1, SMC4, MDH1, MRTO4, TLE3, SLC25A28, DLG5, SERTAD3, XRCC2, CAPZB, BUB3, POLR1D, ATP6V0A1, BCL2L2, SPRY4, CYBB, RBP1, RER1, VASP, AKR1A1, HK2, ATRX, PES1, MTF2, ATP6V1E1, TYMS, IGFBP2, FSTL1, HR, PPP1R8, NCOA7, RAD54L, ETHE1, NLGN2, TUBGCP2, FGF13, GABBR1, GNAI3, YWHAB, ABI1, TP53, NUMA1, HKDC1, H2AX, AAAS, ABCD3, SHC3, CLP1, RBL1, HEY1, HYCC2, SERBP1, UBE2I

Column: 41598_2020_77777_MOESM1_ESM.xlsx-Supplementary_Table_3-Unnamed_13
Caption: The 20**1**  Supplementary tables
Genes (48): ATP6V1E1, ATP6V1H, ETHE1, HR, WDR37, TP53, KCNIP2, DLG5, CYCS, POLQ, WASF2, RIPK2, HEY1, DAP, STAM, NEGR1, BUB3, HK2, ELOA, MAPK9, EVI5, SMOC1, ITPK1, VASP, ID4, RRM2, MDK, SERTAD3, GUCY1A1, DOCK9, CENPA, CCR1, SRXN1, AURKA, EPB41, NOTCH2, TYMS, MRTO4, DBT, RICTOR, CYBB, SPRY4, F2RL1, LCAT, GABBR1, CDKAL1, PTTG1, L1CAM

Column: 41598_2020_77777_MOESM1_ESM.xlsx-Supplementary_Table_3-Unnamed_14
Caption: The 20**1**  Supplementary tables
Genes (28): XRCC2, DLG5, NLGN2, CDCA2, HDAC5, HDAC1, CCNB2, DLG4, ABI1, RICTOR, TP53, MOV10, ATRX, B4GALT2, PCNA, HR, BCL10, E2F7, BCL2L2, SMOC1, GNAI3, CHEK1, ITPK1, DOCK9, FGF13, H2AX, VASP, TUBGCP2

Column: 41598_2020_77777_MOESM1_ESM.xlsx-Supplementary_Table_3-Unnamed_15
Caption: The 20**1**  Supplementary tables
Genes (33): XRCC2, LCAT, RICTOR, ABCB9, MDH1, DOCK9, PSENEN, TMEM97, ABCD3, ATRX, IGFBP2, ABI1, L1CAM, ITPK1, NFYC, UROS, GNAI3, YWHAB, BUB3, MRTO4, PEF1, PLAT, PES1, RABEP1, NEGR1, DST, HS3ST1, TSPO, CCR1, ATP6V1E1, HKDC1, B4GALT2, SMOC1

Column: 41598_2020_77777_MOESM1_ESM.xlsx-Supplementary_Table_3-Unnamed_16
Caption: The 20**1**  Supplementary tables
Genes (28): DLG4, SHC3, NEGR1, PTTG1, IGFBP2, SMOC1, ABCD3, PES1, PLAT, ID4, NUMA1, KCNIP2, SNAP91, TLE3, HDAC1, IDI1, HKDC1, CCNB2, TMEM97, UROS, GNAI3, DBT, DST, CYCS, EVI5, AURKA, GOT1, RAD54L

Column: 41598_2020_77777_MOESM1_ESM.xlsx-Supplementary_Table_3-Unnamed_17
Caption: The 20**1**  Supplementary tables
Genes (33): NLGN2, MRTO4, B4GALT2, BCL10, ID4, TYMS, DLG5, ARHGDIG, CHI3L1, PLAT, HDAC5, GOT1, RER1, NUMA1, SMC4, RIT1, ATP6V1H, HR, TP53, WASF2, DBT, SF3A3, CYCS, MDK, DLG4, ATRX, PES1, RABEP1, ABI1, POLQ, HS3ST1, HK2, NOTCH2

Column: 41598_2020_77777_MOESM1_ESM.xlsx-Supplementary_Table_3-Unnamed_18
Caption: The 20**1**  Supplementary tables
Genes (28): CCNB2, NOTCH2, CYCS, KIF3C, GABBR1, NCOA7, MRTO4, BUB3, SRXN1, RABEP1, TMEM97, POLQ, ABCD3, PES1, FGF13, L1CAM, ABI1, SMC4, KCNIP2, RAD54L, HDAC1, ELOA, DLG5, AKR1A1, RBP1, SLC25A28, ITPK1, CDKAL1

Column: 41598_2020_77777_MOESM1_ESM.xlsx-Supplementary_Table_3-Unnamed_19
Caption: The 20**1**  Supplementary tables
Genes (43): GOT1, RIPK2, SF3A3, SMOC1, HS3ST1, NCOA7, ABI1, CYBB, CYCS, DOP1A, TGFB1, NUMA1, DOCK9, ABCB9, HKDC1, AAAS, GNAI3, SERTAD3, ABCD3, ID4, POSTN, BCL2L2, PLAT, DLG4, ATP6V0A1, LCAT, SLC25A28, CDCA2, POLR1D, SGMS1, B4GALT2, TP53, ATRX, E2F7, DBT, ITPK1, BIRC5, ELOA, WDR37, CLP1, PPP1R8, SHC3, XRCC2

Column: 41598_2020_77777_MOESM1_ESM.xlsx-Supplementary_Table_3-Unnamed_20
Caption: The 20**1**  Supplementary tables
Genes (38): BCL10, GCNT2, ATP6V0A1, ITPK1, ID4, DTL, AAAS, ARHGDIG, PSENEN, FSTL1, MRTO4, PLAT, ABI1, WDR37, HDAC5, ATP6V1H, ELOA, CCR1, NEGR1, PPP1R8, DBT, STAM, KIF18A, HEY1, F2RL1, DLG5, TMEM97, GOT1, SF3A3, TGFB1, ATP6V1E1, IGFBP2, HS3ST1, TP53, CDKAL1, SGMS1, RAD54L, SLC25A28

Column: 41598_2020_77777_MOESM1_ESM.xlsx-Supplementary_Table_3-Unnamed_21
Caption: The 20**1**  Supplementary tables
Genes (33): NCOA7, TYRO3, HK2, RICTOR, RER1, HDAC5, WASF2, ARHGDIG, BUB3, RAD54L, SERTAD3, PPP1R8, CDCA2, RIPK2, ELOA, E2F7, GABBR1, STEAP3, DLG5, CYCS, IGFBP2, COL3A1, CYBB, HS3ST1, PSMB2, VASP, AAAS, DLG4, CCNE1, HEY1, SRXN1, SF3A3, KCNIP2

Column: 41598_2020_77777_MOESM1_ESM.xlsx-Supplementary_Table_3-Unnamed_22
Caption: The 20**1**  Supplementary tables
Genes (43): CDKAL1, VASP, HS3ST1, RICTOR, ITPK1, TLX1, TYRO3, TYMS, DBT, SHC3, UROS, FGF13, POLQ, L1CAM, TGFB1, SRXN1, XRCC2, RBL1, NUMA1, EPB41, PCNA, ABCD3, SPRY4, WASF2, SERTAD3, B4GALT2, BCL2L2, KCNIP2, PLAT, PCLAF, CYCS, SGMS1, NDUFB8, NEGR1, GCNT2, DLG4, NFYC, PES1, HMMR, CHI3L1, CAPZB, POSTN, PPP1R8

Column: 41598_2020_77777_MOESM1_ESM.xlsx-Supplementary_Table_3-Unnamed_23
Caption: The 20**1**  Supplementary tables
Genes (38): L1CAM, RER1, BUB3, TP53, SERTAD3, DTNB, MRTO4, CDCA2, ELOA, ID4, DTL, PPP1R8, CLP1, AAAS, MAPK9, ATP6V0A1, HDAC5, PLK1, TMEM97, GOT1, GNAI3, PABPC4, SGMS1, RICTOR, PLAT, DLG5, CCNB2, SF3A3, HR, ITPK1, DOCK9, FGF13, GCNT2, BCL2L2, RAD54L, ATP6V1E1, B4GALT2, NLGN2

Column: 41598_2020_77777_MOESM1_ESM.xlsx-Supplementary_Table_3-Unnamed_24
Caption: The 20**1**  Supplementary tables
Genes (43): ATRX, DBT, AKR1A1, GABBR1, CAPZB, SERTAD3, RER1, HK2, TAF12, BUB3, TP53, SLC25A28, KCNIP2, RIPK2, SPRY4, PES1, MRTO4, ID4, SF3A3, PABPC4, TLE3, ATP6V1H, CHI3L1, NCOA7, ETHE1, UBE2I, DTNB, ITPK1, L1CAM, POLR1D, CCR1, B4GALT2, SMC4, IGFBP2, FGF13, DST, NEGR1, GOT1, HYCC2, GNAI3, KIF1B, HS3ST1, MDK

Column: 41598_2020_77777_MOESM1_ESM.xlsx-Supplementary_Table_3-Unnamed_25
Caption: The 20**1**  Supplementary tables
Genes (38): BCL2L2, HMMR, GOT1, SERTAD3, ATP6V1E1, PLAT, DTL, CHI3L1, L1CAM, GABBR1, POLQ, WASF2, TUBGCP2, RAD54L, ABI1, CDCA2, MAPK8IP2, CLP1, ELOA, YWHAB, DST, ID4, B4GALT2, SGMS1, TYRO3, CHEK1, PCNA, MAPK9, CAPZB, MDK, TMEM97, RICTOR, AURKA, LCAT, TGFB1, DBT, CYCS, RER1

Column: 41598_2020_77777_MOESM1_ESM.xlsx-Supplementary_Table_3-Unnamed_26
Caption: The 20**1**  Supplementary tables
Genes (48): PSMB2, LCAT, ATP6V1H, SHC3, ITPK1, CYCS, CLP1, EVI5, GABBR1, E2F7, NEK2, RICTOR, GNAI3, CHI3L1, NOTCH2, TYMS, DST, GCNT2, PPP1R8, WDR37, PLK1, DBT, EPB41, TMEM97, TLE3, RABEP1, HK2, NUMA1, DOCK9, ID4, HKDC1, STEAP3, BCL10, L1CAM, GOT1, PES1, UROS, SF3A3, MAPK8IP2, RRM2, BMP2, ABI1, TYRO3, H2AX, FSTL1, SERTAD3, RBL1, MDK

Column: 41598_2020_77777_MOESM1_ESM.xlsx-Supplementary_Table_3-Unnamed_27
Caption: The 20**1**  Supplementary tables
Genes (78): MDK, TP53, PES1, AURKB, ATP6V0A1, WASF2, NCSTN, POSTN, KIF1B, ID4, HK2, TYRO3, MDH1, FGF13, CXCR4, NLGN2, MAPK9, DAP, KCNIP2, DTL, AAAS, PSMB2, CENPA, RAD54L, RICTOR, ARHGDIG, SNAP91, GPR132, CYBB, ASPM, CHEK1, COL3A1, HKDC1, CDCA2, HDAC5, POLR1D, HEY1, CCNE1, F2RL1, GUCY1A1, RBP1, GOT1, DLG4, STEAP3, PLK1, ATRX, NDUFB8, DTNB, STAM, RER1, MAPK8IP2, TMEM97, CDC20, YWHAB, CCNB2, MOV10, CDKAL1, L1CAM, AURKA, PABPC4, SERBP1, SRXN1, EZH1, HOPX, AKR1A1, RRM2, EPB41, SMC4, EVI5, MTF2, IGFBP2, PTPN6, SMOC1, ABCD3, CDC6, PTTG1, TSPO, TOP2A

Column: 41598_2020_77777_MOESM1_ESM.xlsx-Supplementary_Table_3-Unnamed_28
Caption: The 20**1**  Supplementary tables
Genes (28): TMEM97, ATP6V0A1, SLC25A28, DOCK9, ABCD3, NCOA7, FSTL1, NEGR1, DLG5, TP53, CAPZB, PCLAF, HS3ST1, GABBR1, CYCS, RAD54L, H2AX, GCNT2, ELOA, CYBB, VASP, CDKAL1, MAPK8IP2, PES1, NUMA1, ITPK1, SPRY4, GNAI3

Column: 41598_2020_77777_MOESM1_ESM.xlsx-Supplementary_Table_3-Unnamed_29
Caption: The 20**1**  Supplementary tables
Genes (33): IGFBP2, STAM, CCR1, HDAC5, TP53, RICTOR, TYMS, DTL, HDAC1, CAPZB, IDI1, TUBB, CHI3L1, RAD54L, SLC25A28, HKDC1, GOT1, SRXN1, NEGR1, ATP6V1E1, TYRO3, B4GALT2, GABBR1, TLX1, POLQ, TMEM97, NUMA1, ATRX, CDCA2, ABI1, PES1, KCNIP2, NOTCH2

Column: 41598_2020_77777_MOESM1_ESM.xlsx-Supplementary_Table_3-Unnamed_30
Caption: The 20**1**  Supplementary tables
Genes (43): PCNA, RAD54L, DLG5, LCAT, PES1, TYMS, NOTCH2, SCP2, POLQ, PLAT, HK2, TGFB1, CCR1, FGF13, H2AX, BCL2L2, NCOA7, SMOC1, AURKA, YWHAB, KCNIP2, TMEM97, ELOA, RBL1, MAPK8IP2, MOV10, CDKAL1, VASP, L1CAM, ETHE1, HS3ST1, TP53, GABBR1, HMMR, FSTL1, PCLAF, RICTOR, CYCS, DBT, NLGN2, GOT1, SERTAD3, TSPO

Column: 41598_2020_77777_MOESM1_ESM.xlsx-Supplementary_Table_3-Unnamed_31
Caption: The 20**1**  Supplementary tables
Genes (38): RICTOR, CHI3L1, F2RL1, ABCD3, HDAC1, HK2, HS3ST1, IGFBP2, DBT, L1CAM, COL3A1, SLC25A28, CDCA2, POLR1D, RER1, DOCK9, BUB3, CDKAL1, SF3A3, TLE3, MTF2, STEAP3, TP53, NCOA7, ASPM, NOTCH2, SHC3, PCLAF, TSPO, HYCC2, MRTO4, GOT1, NEGR1, B4GALT2, AAAS, GABBR1, PABPC4, TYRO3

Column: 41598_2020_77777_MOESM1_ESM.xlsx-Supplementary_Table_3-Unnamed_32
Caption: The 20**1**  Supplementary tables
Genes (28): RABEP1, RER1, BCL2L2, CDK4, VASP, RAD54L, TMEM97, XRCC2, ATRX, SHC3, PEF1, B4GALT2, IGFBP2, MRTO4, ATP6V1E1, TLE3, RIPK2, DLG4, RICTOR, PES1, SLC25A28, ITPK1, NUMA1, SERTAD3, GNAI3, FGF13, NFYC, ABCD3

Column: 41598_2020_77777_MOESM1_ESM.xlsx-Supplementary_Table_3-Unnamed_33
Caption: The 20**1**  Supplementary tables
Genes (33): POLQ, GABBR1, B4GALT2, RBL1, IGFBP2, DBT, SF3A3, TUBGCP2, VASP, POLR1D, CYCS, TMEM97, IDI1, NEGR1, DLG4, AAAS, NUMA1, HS3ST1, CDCA2, BCL2L2, GNAI3, ELOA, ID4, CCR1, TSPO, NCOA7, SHC3, GOT1, PPP1R8, SPRY4, PCLAF, STAM, HKDC1

Column: 41598_2020_77777_MOESM1_ESM.xlsx-Supplementary_Table_3-Unnamed_34
Caption: The 20**1**  Supplementary tables
Genes (33): GOT1, ABCB9, KIF3C, ABCD3, ETHE1, L1CAM, CCR1, CDCA2, AURKA, ITPK1, NDUFB8, MDK, DST, PES1, F2RL1, SGMS1, TOP2A, RAD54L, EZH1, CAPZB, HS3ST1, MRTO4, RIPK2, GUCY1A1, SF3A3, BUB3, NUMA1, BCL2L2, POSTN, SLC25A28, SRXN1, ATP6V1H, PLAT

Column: 41598_2020_77777_MOESM1_ESM.xlsx-Supplementary_Table_3-Unnamed_35
Caption: The 20**1**  Supplementary tables
Genes (33): DBT, NEGR1, PLAT, EVI5, ABCD3, MTF2, CLP1, CCNE1, ATP6V0A1, UROS, KCNIP2, FSTL1, DLG5, MOV10, GNAI3, NLGN2, SRXN1, FGF13, IGFBP2, MRTO4, ATP6V1E1, TP53, GOT1, TYRO3, TMEM97, CAPZB, HKDC1, HS3ST1, AAAS, ELOA, TYMS, PES1, RABEP1

Column: 41598_2020_77777_MOESM1_ESM.xlsx-Supplementary_Table_3-Unnamed_36
Caption: The 20**1**  Supplementary tables
Genes (38): LCAT, HDAC1, NCSTN, KIF1B, CLP1, PLK1, HK2, ELOA, HS3ST1, BUB3, CAPZB, AURKA, MDK, DTL, UBE2I, WASF2, CYCS, NCOA7, SERTAD3, SLC25A28, VASP, RIPK2, POLQ, NDUFB8, PLAT, BCL2L2, PES1, DLG4, BCL10, CCR1, TLE3, DOP1A, GABBR1, GNAI3, ITPK1, PCLAF, NUMA1, B4GALT2

Column: 41598_2020_77777_MOESM1_ESM.xlsx-Supplementary_Table_3-Unnamed_37
Caption: The 20**1**  Supplementary tables
Genes (38): EPB41, GOT1, MDK, RER1, TMEM97, ATP6V1H, PSMB2, CCNB2, NDUFB8, NEGR1, CCR1, NLGN2, CDCA2, LCAT, BCL10, YWHAB, HDAC1, TYMS, RRM2, IDI1, MRTO4, SERTAD3, RAD54L, WDR37, NCOA7, L1CAM, BUB3, UROS, DST, XRCC2, SF3A3, RIPK2, SRXN1, ATRX, PPP1R8, KIF1B, HK2, POLQ

Column: 41598_2020_77777_MOESM1_ESM.xlsx-Supplementary_Table_3-Unnamed_38
Caption: The 20**1**  Supplementary tables
Genes (43): NLGN2, TLE3, NUMA1, NEGR1, LCAT, ATRX, MOV10, ABCD3, STAM, ELOA, IDI1, TUBGCP2, HR, WDR37, XRCC2, DLG4, TLX1, WASF2, HKDC1, ABCB9, ARHGDIG, SRXN1, VASP, CCR1, ITPK1, GABBR1, RIT1, TP53, MTF2, E2F7, TYRO3, BCL2L2, POLR1D, PPP1R8, DNAJC12, SGMS1, MRTO4, KCNIP2, PSMB2, DBT, ATP6V0A1, CDCA2, TMEM97

Column: 41598_2020_77777_MOESM1_ESM.xlsx-Supplementary_Table_3-Unnamed_39
Caption: The 20**1**  Supplementary tables
Genes (28): AKR1A1, GNAI3, SF3A3, E2F7, MTF2, ATP6V1H, PES1, ATP6V1E1, MRTO4, DLG5, ABCD3, SLC25A28, CAPZB, NCOA7, CYCS, GABBR1, ITPK1, KIF3C, DBT, SMC4, NLGN2, CDKAL1, CHEK1, STAM, ABI1, TMEM97, ELOA, GOT1

Column: 41598_2020_77777_MOESM1_ESM.xlsx-Supplementary_Table_3-Unnamed_40
Caption: The 20**1**  Supplementary tables
Genes (43): CCR1, AKR1A1, PCLAF, ATP6V0A1, CYCS, PCNA, DOCK9, CHEK1, HDAC1, POLR1D, DST, CDK4, RAD54L, TMEM97, HYCC2, CAPZB, IGFBP2, HS3ST1, CDCA2, KCNIP2, BCL10, B4GALT2, HDAC5, NLGN2, SLC25A28, ITPK1, GNAI3, TUBGCP2, FGF13, SPRY4, UROS, ID4, H2AX, YWHAB, GPR132, L1CAM, CHI3L1, F2RL1, GCNT2, SF3A3, GOT1, DBT, CDKAL1

Column: 41598_2020_77777_MOESM1_ESM.xlsx-Supplementary_Table_3-Unnamed_41
Caption: The 20**1**  Supplementary tables
Genes (43): IGFBP2, GCNT2, PPP1R8, MOV10, B4GALT2, CAPZB, GUCY1A1, AAAS, TP53, SERBP1, UROS, RICTOR, COL3A1, TUBGCP2, SERTAD3, BUB3, GNAI3, ID4, DOCK9, BMP2, SNAP91, EZH1, SF3A3, ABI1, DTL, NUMA1, MRTO4, CHI3L1, KCNIP2, EVI5, CYCS, NLGN2, PCNA, ABCD3, CHEK1, RER1, DTNB, NCOA7, CLP1, GOT1, SHC3, FGF13, NEGR1

Column: 41598_2020_77777_MOESM1_ESM.xlsx-Supplementary_Table_3-Unnamed_42
Caption: The 20**1**  Supplementary tables
Genes (28): IGFBP2, CYCS, ELOA, FGF13, HKDC1, DTNB, MRTO4, PLAT, SHC3, L1CAM, GABBR1, HMMR, HR, ATP6V1H, TP53, DLG5, SLC25A28, BUB3, NUMA1, DAP, ABCD3, GOT1, GNAI3, ATRX, TYMS, NLGN2, H2AX, RAD54L

Column: 41598_2020_77777_MOESM1_ESM.xlsx-Supplementary_Table_3-Unnamed_43
Caption: The 20**1**  Supplementary tables
Genes (33): BCL2L2, KCNIP2, MTF2, B4GALT2, ELOA, NUMA1, ATP6V1E1, AKR1A1, MRTO4, MDK, SLC25A28, ABCD3, GOT1, DLG4, IDI1, RICTOR, SGMS1, TGFB1, PPP1R8, DBT, NLGN2, PCNA, DOCK9, SF3A3, CENPA, CYCS, DST, RAD54L, ATP6V1H, STAM, CDCA2, TMEM97, HR

Column: 41598_2020_77777_MOESM1_ESM.xlsx-Supplementary_Table_3-Unnamed_44
Caption: The 20**1**  Supplementary tables
Genes (33): ABCD3, CHEK1, DBT, GOT1, ELOA, HK2, TLE3, SHC3, SERTAD3, TUBGCP2, SF3A3, DTNB, DST, MDK, E2F7, ATP6V1H, RICTOR, SCP2, BUB3, SMOC1, NUMA1, PES1, IGFBP2, KCNIP2, PLK1, MOV10, CLP1, SLC25A28, ARHGDIG, VASP, RER1, MRTO4, ID4

Column: 41598_2020_77777_MOESM1_ESM.xlsx-Supplementary_Table_3-Unnamed_45
Caption: The 20**1**  Supplementary tables
Genes (43): BCL10, CDKAL1, CYBB, RBL1, IGFBP2, SF3A3, NCSTN, ATRX, NCOA7, HKDC1, KIF5C, SMOC1, TLE3, ITPK1, CCR1, CYCS, POLR1D, HDAC1, DOCK9, BUB3, ATP6V0A1, TYRO3, RER1, WDR37, HDAC5, GOT1, PSMB2, PES1, KIF3C, DBT, IDI1, GCNT2, UBE2I, SLC25A28, TMEM97, TGFB1, SGMS1, TYMS, TLX1, VASP, L1CAM, DLG4, HS3ST1

Column: 41598_2020_77777_MOESM1_ESM.xlsx-Supplementary_Table_3-Unnamed_46
Caption: The 20**1**  Supplementary tables
Genes (38): CCNB2, PLAT, TLX1, NCOA7, HDAC1, SMC4, DOCK9, CYCS, ITPK1, BMP2, TUBGCP2, RICTOR, KIF3C, ARHGDIG, L1CAM, EPB41, ATP6V1H, DBT, MTF2, BCL10, NDUFB8, BIRC5, DST, HKDC1, DLG4, POLQ, EVI5, ID4, AAAS, ABCD3, DTL, NOTCH2, SRXN1, NUMA1, HR, RER1, PSMB2, AURKB

Column: 41598_2020_77777_MOESM1_ESM.xlsx-Supplementary_Table_3-Unnamed_47
Caption: The 20**1**  Supplementary tables
Genes (33): GABBR1, RAD54L, SF3A3, F2RL1, HYCC2, DOCK9, HDAC5, NFYC, POLQ, BUB3, CCNB2, ITPK1, ID4, L1CAM, BCL2L2, PLK1, SERTAD3, CYCS, DLG4, ATP6V1E1, TOP2A, ELOA, NEGR1, TYMS, GNAI3, DBT, PLAT, SMOC1, NDUFB8, ABCD3, B4GALT2, DLG5, CAPZB

Column: 41598_2020_77777_MOESM1_ESM.xlsx-Supplementary_Table_3-Unnamed_48
Caption: The 20**1**  Supplementary tables
Genes (38): RICTOR, FSTL1, HR, F2RL1, AKT2, NLGN2, SMOC1, KCNIP2, GCNT2, CDCA2, SMC4, CAPZB, ELOA, BCL2L2, NEGR1, HDAC5, RRM2, AKR1A1, CHI3L1, ATP6V1E1, HS3ST1, PES1, ARHGDIG, SLC25A28, DLG5, DBT, TUBB, YWHAB, RER1, SF3A3, ITPK1, HDAC1, CYCS, FGF13, DLG4, ID4, CLP1, ATRX

Column: 41598_2020_77777_MOESM1_ESM.xlsx-Supplementary_Table_3-Unnamed_49
Caption: The 20**1**  Supplementary tables
Genes (38): BCL10, ABCD3, DLG5, PSMB2, TUBGCP2, NOTCH2, DST, TMEM97, UBE2I, GABBR1, CDCA2, CAPZB, BUB3, IGFBP2, H2AX, CCR1, GCNT2, AAAS, RAD54L, RABEP1, STAM, XRCC2, ID4, DLG4, ABI1, MOV10, NUMA1, MRTO4, ABCB9, HMMR, MDH1, KCNIP2, SGMS1, FGF13, TYRO3, PLAT, WASF2, PCLAF

Column: 41598_2020_77777_MOESM1_ESM.xlsx-Supplementary_Table_3-Unnamed_50
Caption: The 20**1**  Supplementary tables
Genes (33): ATP6V1H, KCNIP2, XRCC2, TLX1, YWHAB, ELOA, EPB41, CLP1, VASP, GOT1, MOV10, TYMS, B4GALT2, SMOC1, RICTOR, ARHGDIG, AURKB, SERTAD3, ABI1, HR, PCLAF, TUBGCP2, SF3A3, MDK, CDCA2, NCOA7, CAPZB, BCL2L2, RBL1, DBT, DST, AKR1A1, NUMA1

Column: 41598_2020_77777_MOESM1_ESM.xlsx-Supplementary_Table_3-Unnamed_51
Caption: The 20**1**  Supplementary tables
Genes (28): PPP1R8, PLAT, UROS, AKT2, AAAS, HDAC5, DST, CDCA2, ID4, DTL, GCNT2, VASP, CAPZB, F2RL1, SCP2, MRTO4, FGF13, CCNB2, DOCK9, XRCC2, GOT1, STAM, KCNIP2, PTPN6, SRXN1, KIF3C, DBT, YWHAB

Column: 41598_2020_77777_MOESM1_ESM.xlsx-Supplementary_Table_3-Unnamed_52
Caption: The 20**1**  Supplementary tables
Genes (43): POLR1D, PCNA, MDH1, RIPK2, DLG5, MDK, CDCA2, BCL2L2, PES1, PSMB2, TP53, B4GALT2, ABCB9, SGMS1, MRTO4, TGFB1, POLQ, DBT, DOCK9, GABBR1, MTF2, RAD54L, DST, SERTAD3, ATRX, SLC25A28, VASP, AKT2, SRXN1, ARHGDIG, SMC4, HR, IGFBP2, HDAC1, F2RL1, PLK1, RER1, NOTCH2, GNAI3, BCL10, PTPN6, NUMA1, E2F7

Column: 41598_2020_77777_MOESM1_ESM.xlsx-Supplementary_Table_3-Unnamed_53
Caption: The 20**1**  Supplementary tables
Genes (43): CDCA2, NOTCH2, BIRC5, RIT1, BUB3, EPB41, ABI1, SGMS1, WASF2, TMEM97, ELOA, TYRO3, CDKAL1, DBT, ATRX, PEF1, TUBGCP2, RRM2, VASP, BCL2L2, CCNB2, NCOA7, TP53, GOT1, NLGN2, ID4, CYBB, POLR1D, FGF13, ARHGDIG, POLQ, ABCD3, NDUFB8, HMMR, B4GALT2, TYMS, MDK, H2AX, ASPM, WDR37, SLC25A28, L1CAM, LCAT

Column: 41598_2020_77777_MOESM1_ESM.xlsx-Supplementary_Table_3-Unnamed_54
Caption: The 20**1**  Supplementary tables
Genes (38): FGF13, POLR1D, NOTCH2, L1CAM, MOV10, PPP1R8, SMOC1, PEF1, UROS, HS3ST1, DLG5, MDH1, DOP1A, CYCS, XRCC2, PES1, HDAC1, NUMA1, ARHGDIG, GOT1, AAAS, TP53, KIF3C, COL3A1, CDCA2, CDKAL1, RER1, DTNB, CAPZB, DOCK9, PCNA, ATRX, GNAI3, NEGR1, KCNIP2, TSPO, NLGN2, DBT

Column: 41598_2020_77777_MOESM1_ESM.xlsx-Supplementary_Table_3-Unnamed_55
Caption: The 20**1**  Supplementary tables
Genes (28): L1CAM, TGFB1, HS3ST1, AURKA, VASP, CHEK1, TSPO, MRTO4, DBT, EVI5, CDCA2, DLG5, ABI1, TP53, POLR1D, FGF13, MDK, TLE3, HEY1, ABCD3, AKR1A1, NLGN2, CAPZB, KIF5C, NUMA1, ITPK1, KCNIP2, BCL2L2

Column: 41598_2020_77777_MOESM1_ESM.xlsx-Supplementary_Table_3-Unnamed_56
Caption: The 20**1**  Supplementary tables
Genes (33): HDAC1, ABCD3, TP53, NLGN2, XRCC2, CDKAL1, FGF13, CDCA2, LCAT, TMEM97, ABI1, SCP2, KIF3C, PSMB2, ATP6V1E1, SF3A3, PPP1R8, NCOA7, GCNT2, PLAT, DOCK9, FSTL1, L1CAM, SMOC1, GOT1, POLQ, TGFB1, VASP, PES1, SRXN1, SERTAD3, BUB3, UROS

Column: 41598_2020_77777_MOESM1_ESM.xlsx-Supplementary_Table_3-Unnamed_57
Caption: The 20**1**  Supplementary tables
Genes (38): ABI1, DTL, SF3A3, POLQ, DBT, AURKA, NLGN2, ELOA, CCNB2, CLP1, MRTO4, CYBB, PLK1, UBE2I, RAD54L, DOCK9, GABBR1, ITPK1, BMP2, KIF3C, LCAT, GCNT2, STAM, RBL1, PCNA, DLG5, HS3ST1, SPRY4, ATP6V1E1, ID4, B4GALT2, L1CAM, MOV10, HDAC5, EVI5, ABCD3, NEGR1, VASP

Column: 41598_2020_77777_MOESM1_ESM.xlsx-Supplementary_Table_3-Unnamed_58
Caption: The 20**1**  Supplementary tables
Genes (48): NUMA1, CHEK1, PPP1R8, ABCD3, RIPK2, MAPK9, SMOC1, ELOA, GOT1, UROS, RAD54L, FGF13, GCNT2, TP53, PCLAF, EZH1, AURKA, CAPZB, CHI3L1, BUB3, SGMS1, IDI1, PLAT, TSPO, TYRO3, KIF3C, KIF5C, ABCB9, TGFB1, TUBGCP2, RER1, AKT2, CDCA2, SRXN1, ITPK1, SPRY4, POLQ, F2RL1, DBT, ETHE1, DLG5, SF3A3, BCL2L2, CCR1, E2F7, DTL, MRTO4, TLE3

Column: 41598_2020_77777_MOESM1_ESM.xlsx-Supplementary_Table_3-Unnamed_59
Caption: The 20**1**  Supplementary tables
Genes (38): EVI5, FGF13, B4GALT2, CDC6, MRTO4, BCL10, BUB3, DTNB, MDK, AURKA, MOV10, NEGR1, ATRX, UBE2I, POLQ, PLAT, DAP, CLP1, GNAI3, MDH1, ITPK1, CCR1, EPB41, RAD54L, NUMA1, PCLAF, LCAT, PPP1R8, SHC3, AAAS, TMEM97, DOCK9, SF3A3, DNAJC12, GABBR1, WASF2, KCNIP2, TP53

Column: 41598_2020_77777_MOESM1_ESM.xlsx-Supplementary_Table_3-Unnamed_60
Caption: The 20**1**  Supplementary tables
Genes (38): DNAJC12, SLC25A28, ATP6V1E1, LCAT, ATP6V1H, CDCA2, MAPK8IP2, CCR1, NFYC, POLQ, GNAI3, ABCD3, ID4, TP53, SNAP91, NCSTN, NLGN2, STAM, HKDC1, PCLAF, DTL, B4GALT2, SHC3, RABEP1, PCNA, MOV10, GOT1, CYCS, ABI1, SMOC1, PLAT, NDUFB8, DLG5, TYMS, NOTCH2, H2AX, PES1, DST

Column: 41598_2020_77777_MOESM1_ESM.xlsx-Supplementary_Table_3-Unnamed_61
Caption: The 20**1**  Supplementary tables
Genes (28): EPB41, MRTO4, HS3ST1, SRXN1, SMOC1, B4GALT2, ELOA, YWHAB, ABCD3, GCNT2, GOT1, DOCK9, RRM2, POLR1D, NLGN2, CAPZB, DLG4, ATP6V1E1, KCNIP2, BCL10, NCOA7, DLG5, HR, CDKAL1, ARHGDIG, NUMA1, FGF13, SPRY4

Column: 41598_2020_77777_MOESM1_ESM.xlsx-Supplementary_Table_3-Unnamed_62
Caption: The 20**1**  Supplementary tables
Genes (43): SGMS1, CCR1, HDAC1, BUB3, SERTAD3, CAPZB, RER1, FGF13, NCOA7, LCAT, DOCK9, TMEM97, HR, TLE3, CDCA2, HS3ST1, DTNB, KIF3C, TSPO, CDKAL1, TGFB1, MDH1, TYMS, MTF2, ABI1, DOP1A, HKDC1, CHI3L1, DLG4, CYCS, WDR37, NUMA1, AAAS, SF3A3, PSMB2, PCLAF, HK2, SRXN1, FSTL1, MRTO4, CHEK1, ABCD3, RBL1

Column: 41598_2020_77777_MOESM1_ESM.xlsx-Supplementary_Table_3-Unnamed_63
Caption: The 20**1**  Supplementary tables
Genes (33): AAAS, FSTL1, MRTO4, HEY1, MAPK8IP2, KIF3C, NUMA1, CCR1, MAPK9, STAM, VASP, RBL1, HS3ST1, TYRO3, WDR37, NDUFB8, ARHGDIG, NLGN2, SERTAD3, SRXN1, CAPZB, EPB41, XRCC2, TMEM97, CYBB, NEGR1, DOCK9, ITPK1, PEF1, TYMS, DBT, ABCD3, IGFBP2

Column: 41598_2020_77777_MOESM1_ESM.xlsx-Supplementary_Table_3-Unnamed_64
Caption: The 20**1**  Supplementary tables
Genes (28): NEGR1, MRTO4, RIPK2, MOV10, HEY1, CDKAL1, TMEM97, RICTOR, FGF13, PES1, ITPK1, GABBR1, HS3ST1, POLR1D, GOT1, ELOA, ABI1, CYCS, STAM, SF3A3, ABCD3, RAD54L, BUB3, ATP6V1E1, NFYC, KCNIP2, TP53, IGFBP2

Column: 41598_2020_77777_MOESM1_ESM.xlsx-Supplementary_Table_3-Unnamed_65
Caption: The 20**1**  Supplementary tables
Genes (43): XRCC2, POLQ, UBE2I, AURKA, TYMS, ELOA, SGMS1, CCNB2, ETHE1, CENPA, YWHAB, MAPK9, ID4, NEGR1, HS3ST1, BUB3, NUMA1, RAD54L, TGFB1, LCAT, RIT1, RBL1, CYBB, FOXM1, B4GALT2, FSTL1, HEY1, KCNIP2, PCNA, IGFBP2, CLP1, PSMB2, DOCK9, ATP6V1E1, FGF13, SMOC1, VASP, L1CAM, NCOA7, TLE3, ITPK1, DTL, PEF1

Column: 41598_2020_77777_MOESM1_ESM.xlsx-Supplementary_Table_3-Unnamed_66
Caption: The 20**1**  Supplementary tables
Genes (53): DBT, GNAI3, AURKB, FGF13, MOV10, HK2, WASF2, HS3ST1, TMEM97, GOT1, NFYC, PLK1, RABEP1, KIF5C, ATRX, HKDC1, FSTL1, SHC3, IDI1, PES1, RIPK2, ITPK1, CHI3L1, RICTOR, NDUFB8, PSMB2, SRXN1, PCNA, STAM, NLGN2, CAPZB, MAPK8IP2, PPP1R8, SERTAD3, DTL, GABBR1, TYMS, SLC25A28, PLAT, KCNIP2, TLX1, HR, RAD54L, L1CAM, CYBB, CDCA2, RBP1, TYRO3, MRTO4, HDAC5, DOCK9, UBE2I, CYCS

Column: 41598_2020_77777_MOESM1_ESM.xlsx-Supplementary_Table_3-Unnamed_67
Caption: The 20**1**  Supplementary tables
Genes (33): GOT1, WASF2, EPB41, DTNB, TLX1, CCR1, CYBB, CLP1, CAPZB, CDC6, FSTL1, TGFB1, ARHGDIG, HDAC1, DLG4, ATP6V1E1, SHC3, DOCK9, MRTO4, NUMA1, ITPK1, STAM, DAP, RAD54L, SCP2, SF3A3, CYCS, HR, B4GALT2, ELOA, KIF18A, CDKAL1, SERBP1

Column: 41598_2020_77777_MOESM1_ESM.xlsx-Supplementary_Table_3-Unnamed_68
Caption: The 20**1**  Supplementary tables
Genes (43): TMEM97, BMP2, IDI1, CLP1, ITPK1, DOCK9, DTL, GCNT2, ABI1, CHEK1, EPB41, SMC4, RABEP1, EVI5, IGFBP2, VASP, GNAI3, FGF13, RBL1, PCLAF, EZH1, NFYC, AURKB, UROS, GABBR1, WDR37, HDAC1, BUB3, HKDC1, STAM, F2RL1, POLQ, GUCY1A1, SPRY4, MRTO4, RER1, MOV10, CYCS, DBT, SHC3, TGFB1, ID4, DLG4

Column: 41598_2020_77777_MOESM1_ESM.xlsx-Supplementary_Table_3-Unnamed_69
Caption: The 20**1**  Supplementary tables
Genes (38): ARHGDIG, TLX1, RIPK2, MRTO4, STAM, RABEP1, NDUFB8, TGFB1, POLR1D, CDCA2, PES1, CHI3L1, PCLAF, F2RL1, CYCS, SF3A3, AKR1A1, RIT1, VASP, SMOC1, CAPZB, DTL, FGF13, GABBR1, NFYC, PTPN6, MDH1, KIF5C, AAAS, MTF2, RAD54L, WASF2, CCNB2, TUBGCP2, TP53, ABI1, HDAC1, KCNIP2
